Paper: PMC12347343
Source: Rummagene, which extracts columns of genes from supplementary tables. Genes are given as human symbols even where the study used another organism, and not in the table's order.

Column: ijms-26-07514.nxml-Table_1-Gene
Genes (20): AKAP11, ARX, BDNF, CACNA1I, CHRM1, COMT, DISC1, GABRA2, GAD1, GNL3, GRIN2A, GRM5, HCN1, ITIH4, KCNB1, NRGN, PLCB1, PVALB, SCN1A, ZNF804A
